Paper: PMC11056512
Gene lists read by software from the paper's tables and supplementary files (Rummagene). Names were converted to human gene symbols, whatever the organism studied; row order is not kept.

Column: fmed-11-1368457.nxml-Table_1-Antigens_in_the_MN_in_connection_with_tumors
Genes (5): PCDH7, THSD7A, FAT1, HTRA1, PLA2R1
